Paper: PMC10029195
Source: Rummagene, which extracts columns of genes from supplementary tables. Genes are given as human symbols even where the study used another organism, and not in the table's order.

Column: 12915_2023_1553_MOESM4_ESM.xlsx-Supplementary_Figure_2-Supplementary_Figure_2b
Caption: data generated in this study are presented in Additional file 3 and Additional file **4**  Additional file 4. Includes individual values for quantitative data depicted in Supplementary Figures 2 and 6
Genes (32): TBX4, LBH, TBX15, CDKN2A, SHH, HCN4, NANOG, TBX20, TBX3, TBX21, NPPA, CDKN1A, LEF1, HAND2, TBX19, TBX18, TBR1, NRG3, TBX2, GATA6, GJA1, FAP, WNT10B, TBX22, TBX10, POU5F1, TBX6, EOMES, BMP4, TBX5, GJA5, TBX1

Column: 12915_2023_1553_MOESM2_ESM.docx-0-CD40
Caption: control (epi) mice), we performed RNA sequencing for the two most interesting time points (7**2**)  Additional file 2: Supplementary Table 1. Upregulated acinar-specific NF-KB response geneset. Supplementary Table 2. Immune cell gene sets. Supplementary Table 3. Antibodies for histology
Genes (14): AKT1, MMP9, CD83, CSF2RB, CCL5, PDGFB, BCL2L1, CCND1, MAP2K6, NR4A2, CSF3, PTGS2, SELP, CDKN1A

Column: 12915_2023_1553_MOESM2_ESM.docx-1-B_cells
Genes (33): FCRLA, CD22, MS4A1, CCR6, BANK1, FCRL1, P2RX5, CD79B, LY9, STAP1, TLR10, AFF3, BLK, FCRL3, POU2F2, PAX5, HLA-DOB, NIBAN3, CD72, VPREB3, EBF1, PNOC, SNX22, CR2, CD19, FCRL2, S1PR4, TCL1A, CD180, FCRL5, BTLA, CD79A, CD37

Column: 12915_2023_1553_MOESM2_ESM.docx-1-T_cells
Genes (36): ARHGAP9, CALHM6, CCR7, FYN, BIN2, EVI2B, DOCK10, CD48, ARHGAP15, CD52, CD2, ARHGAP25, CYTIP, APBB1IP, CXCR6, CD3G, FLI1, DOCK2, DPEP2, CORO1A, FYB1, CD3D, JAML, CXCL9, CRTAM, C1orf162, BTK, CD3E, CD8A, DOCK8, CD27, EVI2A, CD6, CCL19, CD96, CD28

Column: 12915_2023_1553_MOESM2_ESM.docx-1-Macrophages
Genes (35): ADGRE2, FCGR3B, DPYD, AOAH, CD74, CTSS, CD4, CD86, CD68, ADAMDEC1, ATP8B4, ARRB2, CD300A, FCGR1A, ADORA3, FCGR2A, CYBB, C2, CSF1R, C1orf54, CCR1, C5AR1, BCL2A1, FCER1G, CMKLR1, FPR3, CTSB, CD163, C1QA, CCRL2, CLEC7A, ADA2, C3AR1, C1QB, CYTH4

Column: 12915_2023_1553_MOESM2_ESM.docx-1-Monocytes
Genes (36): CD14, AGTRAP, CTSD, EMILIN2, LILRB3, FES, LRRC25, NOTCH2, GRN, LILRB2, PILRA, KIAA0930, NFAM1, VSIR, PRAM1, PLXDC2, RHOG, HCK, FGR, TIMP2, LST1, CD300LF, SLC7A7, PSAP, PYCARD, AIF1, GNS, HMOX1, LILRA6, CD93, FCN1, TGFBI, SERPINA1, THEMIS2, CD33, TPP1

Column: 12915_2023_1553_MOESM2_ESM.docx-1-Neutrophils
Genes (34): FCGR2C, GLT1D1, RNF149, LILRA2, MGAM, SUSD6, PHF21A, CFLAR, CXCR2, ALPK1, CEP19, BASP1, MOB3A, PREX1, NAMPT, ADGRG3, RALB, LIMK2, IL17RA, DYSF, PADI2, ACSL1, AQP9, DENND5A, IFITM2, FPR1, RIPOR2, BCL6, KCNJ2, PHC2, S100A8, NCF4, PLXNC1, CSF3R

Column: 12915_2023_1553_MOESM2_ESM.docx-1-NK_cells
Genes (20): KIR2DL1, KIR3DL3, KIR2DL4, KIR2DL2, KIR2DS2, KIR2DL5A, PRF1, KLRC4, KLRC2, SAMD3, KIR3DL1, SH2D1B, KIR2DS5, KIR3DL2, KLRD1, KIR2DS3, KIR2DL3, KLRC3, TBX21, KIR2DS1
